Gene lists read by software from the paper's tables and supplementary files (Rummagene). Names were converted to human gene symbols, whatever the organism studied; row order is not kept.

Genes (19): FAU HTR1E PSMD1 RPS13 RPS15 RPS16 RPS17 RPS18 RPS19 RPS20 RPS21 RPS23 RPS24 RPS25 RPS26 RPS27 RPS28 RPS29 RPS5
Column: bmjopen-15-9-s005.docx-3-

Paper: PMC12406873
